Paper: PMC12003641 (part 2 of 2)
Gene lists read by software from the paper's tables and supplementary files (Rummagene). Names were converted to human gene symbols, whatever the organism studied; row order is not kept.

Column: 41419_2025_7623_MOESM2_ESM.xlsx-Sheet4-Supplementary_Table_S4
Genes (2065): AAGAB ABAT ABCA4 ABCA8 ABCA9 ABCB1 ABCC6 ABHD14A ABHD14A-ACY1 ABHD17C ABHD5 ABTB2 ACAA1 ACAD8 ACADM ACADSB ACAT1 ACBD7 ACKR2 ACKR5 ACMSD ACO1 ACO2 ACOT1 ACOT11 ACOT12 ACOT13 ACOT2 ACOT6 ACOT7 ACOX1 ACOX2 ACP3 ACP5 ACSBG2 ACSF2 ACSL4 ACSL6 ACSM2A ACSM2B ACSM3 ACSS3 ACTRT3 ACVR1C ACY1 ACY3 ADAM21 ADAM7 ADAMTS16 ADAMTSL1 ADCK1 ADCYAP1 ADGRA1 ADGRF1 ADGRF3 ADGRG5 ADGRV1 ADH1A ADH1B ADH1C ADH6 ADI1 ADK ADORA1 ADRA1D ADRA2C ADRB1 ADTRP AFAP1L2 AFM AFMID AFP AGBL4 AGMAT AGPAT3 AGRP AGTR2 AGXT AGXT2 AHCY AHCYL2 AIF1L AIFM1 AK3 AK4 AK5 AKAIN1 AKAP19 AKAP3 AKIRIN1 AKR1A1 AKR1B10 AKR7A3 ALAD ALAS1 ALB ALDH1A2 ALDH1B1 ALDH1L1 ALDH2 ALDH3A2 ALDH4A1 ALDH6A1 ALDH7A1 ALDH8A1 ALDOB ALLC ALS2CL ALX1 AMBP AMDHD1 AMFR AMIGO2 AMPH AMT ANAPC13 ANAPC15 ANGPTL1 ANGPTL3 ANGPTL7 ANK2 ANK3 ANKRD2 ANKRD34B ANKRD34C ANKS4B ANO5 ANXA3 ANXA9 AOX1 AP1M2 AP5M1 APCDD1L APEH APELA APOA1 APOC3 APOD APOE APOH APOM APOO AQP1 AQP11 AQP2 AQP3 AQP5 AQP6 AQP7 ARG2 ARHGAP24 ARHGEF26 ARHGEF3 ARHGEF38 ARHGEF4 ARL4D ARMC3 ARMH4 ARNT2 ARSI ART1 ART4 ASAP3 ASB5 ASB9 ASCL4 ASGR2 ASIC1 ASPDH ASPNAT ASS1 ASTN1 ATF3 ATP12A ATP13A5 ATP1A1 ATP1B1 ATP2B3 ATP2C2 ATP4B ATP5F1A ATP5F1B ATP5F1C ATP5MC1 ATP5MC3 ATP5MG ATP5PB ATP5PF ATP6V0A4 ATP6V0B ATP6V0D1 ATP6V0D2 ATP6V0E2 ATP6V1A ATP6V1B1 ATP6V1C2 ATP6V1G2 ATP6V1G3 ATP6V1H ATPAF1 ATRNL1 AUH AVPR2 AXDND1 AXIN2 AZGP1 B3GALT2 B3GNT8 B4GALNT2 B4GALNT3 BACH2 BAG1 BAG2 BBOX1 BCAM BCHE BCKDHB BCL2L10 BCR BDH1 BDH2 BDKRB1 BDKRB2 BEX1 BEX2 BEX3 BFSP2 BHMT BHMT2 BICDL1 BIK BIN1 BKGD BLK BMERB1 BMP3 BMP7 BMPR1B BNC1 BNIPL BPHL BPI BRCC3 BSND BSPRY BTC BTD BTG2 C10orf67 C10orf90 C10orf95 C11orf16 C11orf97 C14orf132 C16orf89 C1QTNF12 C1QTNF7 C1orf115 C1orf116 C1orf122 C1orf210 C1orf226 C1orf53 C1orf87 C22orf15 C22orf31 C3orf52 C3orf85 C4orf54 C5 C5orf47 C6orf118 C6orf52 C7 C9orf152 CA10 CA2 CA4 CA8 CAB39L CACFD1 CACNA2D2 CACNA2D3 CACNB4 CADM2 CADM4 CADPS2 CAGE1 CALB1 CALML3 CAMK2A CAND2 CAPN3 CAPN5 CAPN6 CAPN8 CAPSL CARMIL1 CASR CASZ1 CAT CBARP CBLC CBLN2 CBR1 CBR4 CCBE1 CCDC13 CCDC160 CCDC169 CCDC181 CCDC196 CCDC51 CCL11 CCL21 CCL7 CCN2 CCN6 CCNA1 CCNI2 CCNP CCR9 CCSER1 CCT6B CD1C CD83 CDC20B CDC50B CDH12 CDH16 CDH17 CDH19 CDH20 CDH3 CDH9 CDHR2 CDKN1C CDO1 CDS1 CEACAM1 CECR2 CEL CELF3 CFAP263 CFAP45 CFAP46 CFAP61 CFAP77 CFAP95 CFHR1 CFHR4 CFI CFTR CGN CGNL1 CHAC1 CHAC2 CHAD CHCHD4 CHD5 CHDH CHGA CHGB CHIA CHL1 CHN2 CHODL CHP1 CHP2 CHPT1 CHRDL1 CHRM1 CHRNA4 CHRNB4 CIBAR1 CILP CIMIP2B CKM CKMT1A CKMT1B CKMT2 CLCN5 CLCNKA CLCNKB CLDN10 CLDN11 CLDN14 CLDN16 CLDN19 CLDN8 CLIC5 CLIP4 CLNK CLPTM1 CLSTN2 CLUL1 CLYBL CMTM4 CNDP1 CNGA1 CNKSR1 CNKSR2 CNNM2 CNP CNR2 CNTN1 CNTN2 CNTN3 CNTN5 CNTNAP2 COA3 COBLL1 COCH COL10A1 COL19A1 COL26A1 COL4A4 COL4A5 COL4A6 COL6A5 COL9A2 COLEC11 COMMD8 COQ10A COQ3 CORIN CORO2B COTL1 COX5A COX7B COX8A COXFA4 CPA1 CPAMD8 CPN2 CPNE4 CPNE6 CPVL CR1 CR2 CRABP1 CRABP2 CRACD CRAT CRB2 CRHBP CRIPTO CRYAA CRYBB3 CRYL1 CRYM CSDC2 CSMD1 CSMD3 CST5 CST6 CTH CTNNA2 CTNNAL1 CTNNBIP1 CTNND2 CTSA CTSH CTSV CTXN1 CTXN3 CTXND1 CUBN CWH43 CXorf58 CYCS CYFIP2 CYP11A1 CYP17A1 CYP1A1 CYP1B1 CYP24A1 CYP26B1 CYP27B1 CYP27C1 CYP2B6 CYP39A1 CYP3A4 CYP3A7 CYP4A11 CYP4A22 CYP4F12 CYP4F2 CYP4F3 CYP4Z1 CYP8B1 CYS1 CYSTM1 DACH2 DAO DAPL1 DBH DBI DBT DCAF11 DCAF12L2 DCDC2 DCN DCXR DDC DDN DDX25 DECR1 DEFB1 DEGS2 DEPDC1B DEPDC4 DEPTOR DGAT2 DGKB DHDH DHRS4 DHRS4L2 DIO1 DIO2 DIRAS1 DIRAS3 DLD DLG2 DLGAP1 DLGAP2 DLGAP3 DLK1 DLST DLX3 DMGDH DMRT2 DMRTC1B DNAAF8 DNAH9 DNAI3 DNAJC11 DNAJC12 DNAJC16 DNAJC28 DNAJC6 DNASE1 DNASE1L3 DNER DNMT3L DOK7 DPEP1 DPP10 DPP6 DPT DPYS DRC1 DRC10 DRC7 DRD2 DTX1 DUOXA1 DUSP15 DUSP26 DUSP9 DYDC2 DYNLRB2 DYNLT2B EAF2 EBP ECHDC1 ECHDC3 ECHS1 ECI2 ECRG4 EDAR EDARADD EDN3 EEIG1 EFHD1 EGF EGFL6 EHF EHHADH EIF1B ELF5 ELMOD1 ELOVL3 ELOVL4 ELP6 EMX1 ENAM ENDOG ENOX1 ENPP1 ENPP6 ENPP7 ENTPD3 ENTPD5 ENTPD8 EPB41L3 EPB41L4B EPB41L5 EPCAM EPCIP EPHA1 EPHX2 EPM2A EPN3 EPS8L1 EPX ERBB2 ERBB4 ERICH4 ERMP1 ERP27 ERVFRD-1 ERVMER34-1 ESPN ESR1 ESR2 ESRP1 ESRP2 ESRRB ESRRG ESYT3 ETFA ETNK2 ETNPPL ETV4 EXOSC7 EXTL1 EYA2 EYA4 F11 F3 F7 FA2H FABP1 FABP2 FADS6 FAIM2 FAM124A FAM151A FAM167A FAM169A FAM171A1 FAM181B FAM184A FAM194C FAM217A FAM222A FAM240C FAM3B FAM81A FAM89A FASTKD5 FAXC FBLN1 FBLN5 FBN3 FBP1 FBXL22 FBXO2 FBXO21 FBXO40 FBXW10 FBXW12 FCAMR FCER1A FDFT1 FDX1 FECH FER1L6 FERMT1 FETUB FGF1 FGF10 FGF7 FGF9 FGFR3 FGL1 FH FHIT FLRT1 FLRT2 FLRT3 FLT3 FMN2 FMO1 FMO4 FMO5 FN3K FNDC10 FNDC11 FNDC5 FOLR1 FOLR3 FOXA3 FOXC1 FOXE1 FOXE3 FOXI1 FOXI2 FOXJ1 FOXN1 FOXN4 FOXRED2 FREM1 FREM2 FREY1 FRK FRMD1 FRMD5 FST FSTL4 FSTL5 FTCD FTCDNL1 FTL FUOM FUT3 FUT5 FUT6 FXYD3 FXYD4 FXYD6-FXYD2 FYB2 G0S2 G6PC1 GABARAPL1 GABRA2 GABRA4 GABRB2 GABRG3 GABRP GAD1 GADD45A GADL1 GAL GAL3ST3 GALK1 GALM GALNT16 GALNT3 GALNTL6 GARIN5A GAS1 GAS2 GATA3 GATA5 GATD3 GATM GCAT GCDH GCGR GCH1 GCHFR GCM1 GCNT4 GCOM1 GCSH GDA GDF7 GDNF GFM1 GFRA3 GGACT GGH GGT6 GHITM GHRHR GIPC2 GJA3 GJB1 GJC3 GK GLB1 GLB1L2 GLDC GLOD5 GLRB GLRX5 GLS GLTPD2 GLYAT GLYATL1 GLYCTK GMDS GMNC GMPR GNA14 GNB5 GNG7 GNG8 GNMT GNRH2 GOLGA4 GOT1 GOT2 GP2 GPAT3 GPC3 GPC4 GPC5 GPD1 GPD1L GPHA2 GPHN GPHRA GPHRB GPM6B GPR155 GPR156 GPR160 GPR27 GPR62 GPRC5A GPT2 GPX3 GRAMD1B GRAMD1C GRB14 GREB1 GREM2 GRHL1 GRHL2 GRHPR GRIA3 GRID2 GRIK2 GRIK5 GRIP2 GRM1 GRTP1 GSG1L GSTA1 GSTM3 GSTM5 GSTO2 GSTZ1 GULP1 GYG2 GYPA HABP4 HACD3 HACL1 HADH HAGH HAND2 HAO1 HAO2 HAP1 HBE1 HCAR1 HCN2 HDAC11 HDHD3 HECW1 HEPACAM2 HFM1 HGD HIBADH HIBCH HIGD1A HINT2 HJV HMGB3 HMGCL HMGCS2 HMGN5 HNF4A HOGA1 HOMER1 HOMER2 HOXA11 HOXB5 HOXB6 HOXB8 HOXB9 HOXD1 HOXD4 HOXD8 HPCAL4 HPD HPDL HPGD HPR HPSE2 HRG HS3ST3A1 HS3ST3B1 HS6ST1 HS6ST2 HSD11B1 HSD11B2 HSD17B10 HSD17B12 HSD17B6 HSP90AA1 HSPA2 HSPA8 HSPB3 HSPB7 HSPH1 HTR2B HYAL1 HYKK ICMT IDH1 IDH2 IDI1 IDNK IDO2 IGDCC3 IGF2BP2 IGFALS IGFBP2 IGSF10 IGSF11 IGSF22 IGSF23 IGSF5 IGSF9 IL11 IL13RA2 IL17D IL17RB IL20RA IL33R ILDR1 INPP5J INSC INSRR INSYN1 INSYN2A IPO13 IQANK1 IQGAP2 IRF2BPL IRF6 IRX1 IRX2 ISCU ISX ITGB6 ITIH2 ITLN1 ITLN2 IVD IYD JHY JMY JPH4 KBTBD12 KCNA1 KCNAB2 KCNE1 KCNE2 KCNE5 KCNH3 KCNH6 KCNIP1 KCNJ1 KCNJ10 KCNJ11 KCNJ12 KCNJ13 KCNJ15 KCNJ16 KCNJ6 KCNK10 KCNK13 KCNK5 KCNMB2 KCNN2 KCNQ1 KCTD1 KCTD6 KCTD8 KDF1 KHDRBS2 KIAA1191 KIAA1210 KIAA1549L KIAA1755 KIF13B KIF1A KIF1C KIF6 KIF9 KIRREL2 KIT KL KLC3 KLF15 KLHDC7A KLHDC9 KLHL13 KLHL14 KLHL3 KLHL33 KLK1 KLK10 KLK6 KLK7 KLRG2 KMO KNG1 KNL1 KRABD1 KRT16 KRT17 KRT222 KRT23 KRT24 KRT5 KRT7 KRT85 KRTAP2-3 KRTAP5-8 KSR2 KY KYNU L1CAM L2HGDH LAD1 LAMA2 LAMB4 LAMP1 LAMTOR5 LARGE2 LARS2 LCN12 LCN2 LCNL1 LDHB LDHC LDHD LDLR LEAP2 LETM1 LGI2 LGMN LGSN LHFPL3 LHPP LIMS3 LIMS4 LIN52 LINC02798 LINGO2 LIPH LLGL2 LMO3 LMX1B LONRF2 LPA LRFN2 LRFN5 LRP1B LRRC19 LRRC2 LRRC38 LRRC4 LRRC43 LRRIQ3 LRRN1 LRRN2 LRRTM1 LSAMP LSM3 LSMEM2 LTF LTK LUM LURAP1 LY6K LYPD1 LYPD6 LYPD6B LYPLAL1 LZTS3 MAB21L4 MACROD1 MACROH2A2 MAGI2 MAGI3 MAIP1 MAJIN MAL MAL2 MALRD1 MAMDC2 MAN1A1 MAN1C1 MANSC4 MAOA MAP3K15 MAP3K9 MAP6 MAP9 MAPDA MAPK10 MAPK4 MAPKAP1 MARCHF10 MARVELD2 MARVELD3 MBOAT2 MCAT MCCC1 MCCC2 MCCD1 MCF2 MCOLN3 MCUR1 MDH1 MDH1B MECOM MEIG1 MEIOB MEIOC MELTF MEST METRNL MFAP3L MFHAS1 MFSD6L MICU2 MIOX MIPEP MISP MISP3 MKRN2OS MLF1 MLNR MME MMP27 MMP7 MMUT MOB1B MOGAT2 MORN2 MORN4 MORN5 MOXD1 MPC1 MPP2 MPP7 MPPED2 MRAP2 MRGPRF MRLN MRO MROH2B MROH8 MRPL19 MRPL34 MRPS6 MS4A1 MS4A10 MSRA MSRB1 MT1E MT1F MT1G MT1H MT1M MT1X MTARC2 MTCH2 MTNR1A MTTP MTURN MUC13 MUC15 MUC19 MUC6 MYBPH MYCN MYH10 MYH14 MYL11 MYL3 MYLK3 MYLK4 MYMK MYO16 MYO3B MYO6 MYO7B MYOM2 MYOM3 MYORG MYOZ1 MYOZ2 NAALADL2 NAGLU NAGS NAP1L2 NAP1L3 NAPSA NAT1 NAT2 NAT8 NCCRP1 NCMAP NCOA7 NCS1 NDST3 NDUFA6 NDUFAF1 NDUFAF4 NDUFB3 NDUFB9 NDUFC2 NDUFS1 NDUFS2 NDUFV1 NECAB2 NECTIN4 NEDD8-MDP1 NEFH NELL1 NEURL1 NEXMIF NHERF4 NHLRC4 NHSL3 NICN1 NINL NIPAL1 NIPSNAP1 NKAIN2 NKD1 NKIRAS1 NLRP2 NME5 NMRK2 NNT NOS1 NOS1AP NOX4 NPAP1 NPC1L1 NPHS1 NPHS2 NPL NPM2 NPNT NPTX1 NPY5R NQO2 NR0B2 NR1I3 NR3C2 NR4A3 NRK NRL NRSN1 NRXN1 NSG1 NTN1 NTNG1 NTRK1 NUAK2 NUDT10 NUDT11 NUDT4 NUDT6 NUDT9 NUGGC NUPR2 OAT OCLN OGDHL OGG1 OGN OLAH OLFM4 OMA1 OMD OSBPL6 OTOGL OVCH2 OVOL1 OVOL2 OXCT1 OXGR1 OXNAD1 PACC1 PACRG PADI2 PAFAH2 PAGE4 PAH PAK6 PALM PALM3 PALS1 PANK1 PANX2 PAPPA PAPPA2 PAQR5 PAQR7 PARD3B PARD6A PARG PARM1 PBLD PBX1 PC PCBD1 PCCA PCCB PCDH15 PCDH9 PCDHB1 PCK1 PCK2 PCP4 PCSK1N PCSK2 PCYT1B PCYT2 PDE1A PDF PDGFRA PDHA1 PDHB PDILT PDK2 PDP2 PDSS2 PDXK PDZK1 PDZK1IP1 PDZRN4 PEBP1 PEBP4 PEG3 PELI2 PEPD PEX11G PEX39 PEX7 PFKFB2 PFKM PFN2 PGD PGPEP1 PGPEP1L PGR PHACTR3 PHB1 PHF21B PHGDH PHYH PHYHD1 PHYHIP PI16 PIGR PIK3C2G PINLYP PIP4K2C PIP5K1B PIP5KL1 PIPOX PITPNM3 PIWIL1 PKHD1L1 PKLR PKNOX2 PKP3 PLA2G12B PLA2G4A PLA2G4F PLA2R1 PLAAT2 PLAAT5 PLAG1 PLAT PLAU PLCE1 PLCG2 PLCL1 PLCXD2 PLCXD3 PLCZ1 PLD5 PLEKHB1 PLEKHB2 PLEKHD1 PLEKHG4B PLEKHG7 PLEKHJ1 PLEKHS1 PLG PLGRKT PLIN5 PLLP PLP1 PLPP4 PLPPR1 PLPPR4 PLXNA4 PM20D1 PMP2 PNMA8A PNMT PNP PNPLA1 PNPLA3 PNPLA4 PNPO PODXL2 POLD3 POLDIP2 POMGNT2 PON1 PON3 POPDC3 POU2AF2 POU2F3 PPA2 PPARGC1A PPIF PPM1E PPM1H PPM1J PPM1K PPP1R16B PPP1R1A PPP1R1B PPP1R1C PPP1R36 PPP1R42 PPP2R2B PPP4R4 PRADC1 PRAP1 PRDM16 PRDX1 PRDX3 PRKAR2B PRKCA PRKCQ PRKCZ PRLR PRMT6 PRMT8 PRNP PROB1 PROC PRODH2 PROM2 PROX1 PROZ PRPH2 PRR13 PRR15 PRR15L PRR5 PRRG2 PRSS22 PRSS35 PRSS55 PRSS8 PRTG PSAT1 PSCA PSG5 PSTK PTGDS PTGER1 PTGES PTGFR PTGR1 PTGS2 PTH1R PTPN13 PTPN3 PTPRD PTPRO PTPRQ PTPRT PTPRZ1 PTX3 PVALB PXK PXMP2 PYGO1 PYY QDPR QPRT R3HDML RAB11FIP3 RAB11FIP4 RAB15 RAB25 RAB29 RAB3B RAET1E RAG2 RALGPS1 RALYL RANBP3L RAP1GAP RARRES1 RASGRF1 RASL11B RASSF10 RASSF8 RBFOX1 RBM11 RBM38 RBP2 RBP5 RDH10 RDH12 RDH8 REEP1 REEP6 RENBP RERGL RET RGN RGPD4 RGS9BP RHBDL3 RHBG RHCG RHOBTB3 RIDA RIIAD1 RIMBP2 RIOX2 RIPPLY1 RNASE13 RND2 RNF150 RNF152 RNF183 RNF212B RNF43 ROBO2 ROPN1B RORB ROS1 RPRM RPS6KA6 RSPO1 RSPO3 RTL4 RTL9 RTP3 S100A14 S100A2 S100A5 SACK1B SACK1D SACK1F SAMD12 SAMD13 SARDH SAT2 SAXO5 SBK1 SC5D SCAMP5 SCARA5 SCD5 SCEL SCIN SCN2A SCN2B SCN7A SCNN1A SCO1 SCOC SCPEP1 SCRN2 SCUBE1 SCUBE3 SDC1 SDHAF3 SDHB SDHC SDHD SDR42E1 SDSL SEC14L5 SEL1L2 SELE SELENBP1 SEMA3B SEMA3G SEMA6D SEPHS2 SERAC1 SERPINA4 SERPINA5 SERPINB7 SERPINC1 SERPINI2 SERTM1 SERTM2 SESN2 SETMAR SFRP1 SFTA2 SFTPB SFXN2 SFXN5 SGCD SGK2 SGPP1 SH2D6 SH3BGR SH3GL2 SH3GL3 SH3YL1 SHBG SHCBP1 SHD SHISA2 SHISA3 SHISA4 SHISA6 SHMT1 SHOC1 SHROOM3 SIAH3 SIGIRR SIGLEC11 SIM1 SIM2 SIRT4 SIX4 SKIDA1 SLC12A1 SLC12A3 SLC13A1 SLC13A2 SLC13A3 SLC13A5 SLC14A1 SLC14A2 SLC15A1 SLC15A2 SLC16A10 SLC16A11 SLC16A5 SLC16A7 SLC16A9 SLC17A1 SLC19A2 SLC22A1 SLC22A10 SLC22A12 SLC22A13 SLC22A15 SLC22A3 SLC22A6 SLC22A7 SLC22A8 SLC22A9 SLC23A1 SLC24A2 SLC25A10 SLC25A20 SLC25A25 SLC25A3 SLC25A33 SLC25A35 SLC25A38 SLC25A39 SLC25A4 SLC25A42 SLC25A47 SLC25A48 SLC25A5 SLC26A1 SLC26A3 SLC26A4 SLC26A6 SLC26A7 SLC26A9 SLC27A2 SLC27A4 SLC27A5 SLC28A2 SLC29A2 SLC2A12 SLC2A9 SLC30A2 SLC30A8 SLC30A9 SLC31A1 SLC33A2 SLC34A1 SLC34A3 SLC36A2 SLC38A3 SLC38A4 SLC39A4 SLC39A5 SLC3A2 SLC44A4 SLC47A2 SLC48A1 SLC4A1 SLC4A11 SLC4A4 SLC4A8 SLC4A9 SLC51B SLC52A3 SLC5A11 SLC5A12 SLC5A2 SLC5A7 SLC60A1 SLC6A15 SLC6A17 SLC6A19 SLC6A2 SLC7A13 SLC7A7 SLC7A8 SLC7A9 SLC9A2 SLC9A3 SLC9A4 SLCO1A2 SLIT2 SMIM1 SMIM10L2B SMIM19 SMIM20 SMIM24 SMIM34 SMIM5 SMLR1 SMOC1 SMPD1 SMPDL3B SMTNL2 SNAP91 SOAT2 SOD1 SOHLH2 SORCS1 SORD SORT1 SOST SOSTDC1 SOWAHA SPACA1 SPACA9 SPAG5 SPAG6 SPANXB1 SPATA17 SPATA31C2 SPATA4 SPCS1 SPHK2 SPINK1 SPMIP5 SPMIP6 SPOCK3 SPSB4 SPTB SPTBN2 SPTSSB SPX SRGAP3 SSC4D SSTR5 SSUH2 ST14 ST18 ST3GAL1 ST3GAL4 ST3GAL6 ST6GAL1 ST6GALNAC2 ST6GALNAC5 ST8SIA2 ST8SIA5 STAP1 STARD10 STIMATE STK32A STK33 STMN4 STOX1 STPG2 STRA6 STRADB STRBP STRIP2 STRIT1 STX18 SUCLA2 SUCLG1 SUCLG2 SUCNR1 SUGCT SULT1A2 SUMF1 SUOX SUSD1 SUSD2 SUSD3 SUSD4 SV2B SVEP1 SVOPL SYCE1 SYN2 SYNE4 SYNGR3 SYP SYPL2 SYT1 SYT10 SYT14 SYT4 SYT6 SYT7 SYTL5 TAC1 TACO1 TACR3 TACSTD2 TAF7L TAFA1 TAGLN3 TBC1D1 TBC1D13 TBC1D24 TBL1Y TBX3 TCAIM TCEAL2 TCEAL5 TCEAL6 TCEAL7 TCF21 TCIM TCL1A TCP11 TDRD1 TDRD5 TDRD9 TEKTIP1 TENM2 TENM3 TENT5B TENT5C TESMIN TEX264 TEX51 TFAP2A TFAP2B TFAP2C TFB2M TFCP2L1 TFDP2 TG TGFBR3 TGFBR3L TGIF2-RAB5IF THRB THRSP THSD4 THSD7A TINAG TINCR TJP3 TKFC TLCD1 TLCD4 TLN2 TM7SF2 TMC1 TMC4 TMED6 TMEM106A TMEM116 TMEM125 TMEM132E TMEM150B TMEM158 TMEM164 TMEM174 TMEM177 TMEM178A TMEM192 TMEM207 TMEM213 TMEM25 TMEM38A TMEM45B TMEM52 TMEM52B TMEM53 TMEM59L TMEM61 TMEM63C TMEM72 TMEM74 TMEM82 TMEM86A TMIE TMIGD1 TMPRSS15 TMPRSS2 TMPRSS4 TMT1A TNFSF15 TNMD TNNC1 TNNI1 TNNI3K TNNT2 TNS4 TOX TOX3 TP63 TPD52L1 TPMT TPPP2 TPRG1L TRDN TREH TRIM2 TRIM50 TRIM6 TRIM61 TRIM63 TRIM71 TRNP1 TRPC5OS TRPC7 TRPM5 TRPM6 TRPV5 TRPV6 TSACC TSGA10 TSKU TSPAN1 TSPAN2 TSPAN33 TSPAN6 TSPAN8 TSPEAR TSPO2 TSPYL1 TSPYL5 TST TTC29 TTC36 TTC38 TTLL11 TTPA TTR TUBA4B TUBAL3 TUBB2A TUBB2B TUBB8B TUSC2 TYRO3 TYRP1 UBB UBE2QL1 UBE2U UCHL1 UCN3 UGT1A8 UGT1A9 UGT2B10 UGT2B28 UGT2B7 UGT3A1 UGT3A2 UGT8 ULK4 UMOD UMODL1 UNC13C UNC5D UPB1 UPK1B UPP2 UQCC5 UQCRC1 UQCRFS1 UQCRH USP2 USP44 USP46 UST UTP4 UXS1 VANGL2 VAT1L VAV3 VDR VGLL1 VGLL3 VIT VSIG8 VSNL1 VTCN1 VWA2 VWA3B VWA5B1 VWA7 VWA8 WASF3 WDR49 WDR72 WEE2 WFDC2 WFIKKN2 WIF1 WLS WNK1 WNK3 WNK4 WNT10A WNT16 WNT2 WNT4 WNT5A WNT7A WNT7B WNT8B WNT9B WSCD2 WT1 XK XKR4 XPNPEP2 XYLB ZDHHC2 ZGPAT ZMYND12 ZNF165 ZNF425 ZNF492 ZNF503 ZNF541 ZNF556 ZNF582 ZNF593OS ZNF676 ZNF726 ZNF804B ZNF853 ZNF98 ZNF99 ZYG11A

Column: 41419_2025_7623_MOESM2_ESM.xlsx-Sheet4-Unnamed_1
Genes (2063): AAGAB ABAT ABCA4 ABCA8 ABCA9 ABCB1 ABCC6 ABHD14A ABHD14A-ACY1 ABHD17C ABHD5 ABTB2 ACAA1 ACAD8 ACADM ACADSB ACAT1 ACBD7 ACKR2 ACKR5 ACMSD ACO1 ACO2 ACOT1 ACOT11 ACOT12 ACOT13 ACOT2 ACOT6 ACOT7 ACOX1 ACOX2 ACP3 ACP5 ACSBG2 ACSF2 ACSL4 ACSL6 ACSM2A ACSM2B ACSM3 ACSS3 ACTRT3 ACVR1C ACY1 ACY3 ADAM21 ADAM7 ADAMTS16 ADAMTSL1 ADCK1 ADCYAP1 ADGRA1 ADGRF1 ADGRF3 ADGRG5 ADGRV1 ADH1A ADH1B ADH1C ADH6 ADI1 ADK ADORA1 ADRA1D ADRA2C ADRB1 ADTRP AFAP1L2 AFM AFMID AFP AGBL4 AGMAT AGPAT3 AGRP AGTR2 AGXT AGXT2 AHCY AHCYL2 AIF1L AIFM1 AK3 AK4 AK5 AKAIN1 AKAP19 AKAP3 AKIRIN1 AKR1A1 AKR1B10 AKR7A3 ALAD ALAS1 ALB ALDH1A2 ALDH1B1 ALDH1L1 ALDH2 ALDH3A2 ALDH4A1 ALDH6A1 ALDH7A1 ALDH8A1 ALDOB ALLC ALS2CL ALX1 AMBP AMDHD1 AMFR AMIGO2 AMPH AMT ANAPC13 ANAPC15 ANGPTL1 ANGPTL3 ANGPTL7 ANK2 ANK3 ANKRD2 ANKRD34B ANKRD34C ANKS4B ANO5 ANXA3 ANXA9 AOX1 AP1M2 AP5M1 APCDD1L APEH APELA APOA1 APOC3 APOD APOE APOH APOM APOO AQP1 AQP11 AQP2 AQP3 AQP5 AQP6 AQP7 ARG2 ARHGAP24 ARHGEF26 ARHGEF3 ARHGEF38 ARHGEF4 ARL4D ARMC3 ARMH4 ARNT2 ARSI ART1 ART4 ASAP3 ASB5 ASB9 ASCL4 ASGR2 ASIC1 ASPDH ASPNAT ASS1 ASTN1 ATF3 ATP12A ATP13A5 ATP1A1 ATP1B1 ATP2B3 ATP2C2 ATP4B ATP5F1A ATP5F1B ATP5F1C ATP5MC1 ATP5MC3 ATP5MG ATP5PB ATP5PF ATP6V0A4 ATP6V0B ATP6V0D1 ATP6V0D2 ATP6V0E2 ATP6V1A ATP6V1B1 ATP6V1C2 ATP6V1G2 ATP6V1G3 ATP6V1H ATPAF1 ATRNL1 AUH AVPR2 AXDND1 AXIN2 AZGP1 B3GALT2 B3GNT8 B4GALNT2 B4GALNT3 BACH2 BAG1 BAG2 BBOX1 BCAM BCHE BCKDHB BCL2L10 BCR BDH1 BDH2 BDKRB1 BDKRB2 BEX1 BEX2 BEX3 BFSP2 BHMT BHMT2 BICDL1 BIK BIN1 BKGD BLK BMERB1 BMP3 BMP7 BMPR1B BNC1 BNIPL BPHL BPI BRCC3 BSND BSPRY BTC BTD BTG2 C10orf67 C10orf90 C10orf95 C11orf16 C11orf97 C14orf132 C16orf89 C1QTNF12 C1QTNF7 C1orf115 C1orf116 C1orf122 C1orf210 C1orf226 C1orf53 C1orf87 C22orf15 C22orf31 C3orf52 C3orf85 C4orf54 C5 C5orf47 C6orf118 C6orf52 C7 C9orf152 CA10 CA2 CA4 CA8 CAB39L CACFD1 CACNA2D2 CACNA2D3 CACNB4 CADM2 CADM4 CADPS2 CAGE1 CALB1 CALML3 CAMK2A CAND2 CAPN3 CAPN5 CAPN6 CAPN8 CAPSL CARMIL1 CASR CASZ1 CAT CBARP CBLC CBLN2 CBR1 CBR4 CCBE1 CCDC13 CCDC160 CCDC169 CCDC181 CCDC196 CCDC51 CCL11 CCL21 CCL7 CCN2 CCN6 CCNA1 CCNI2 CCNP CCR9 CCSER1 CCT6B CD1C CD83 CDC20B CDC50B CDH12 CDH16 CDH17 CDH19 CDH20 CDH3 CDH9 CDHR2 CDKN1C CDO1 CDS1 CEACAM1 CECR2 CEL CELF3 CFAP263 CFAP45 CFAP46 CFAP61 CFAP77 CFAP95 CFHR1 CFHR4 CFI CFTR CGN CGNL1 CHAC1 CHAC2 CHAD CHCHD4 CHD5 CHDH CHGA CHGB CHIA CHL1 CHN2 CHODL CHP1 CHP2 CHPT1 CHRDL1 CHRM1 CHRNA4 CHRNB4 CIBAR1 CILP CIMIP2B CKM CKMT1A CKMT1B CKMT2 CLCN5 CLCNKA CLCNKB CLDN10 CLDN11 CLDN14 CLDN16 CLDN19 CLDN8 CLIC5 CLIP4 CLNK CLPTM1 CLSTN2 CLUL1 CLYBL CMTM4 CNDP1 CNGA1 CNKSR1 CNKSR2 CNNM2 CNP CNR2 CNTN1 CNTN2 CNTN3 CNTN5 CNTNAP2 COA3 COBLL1 COCH COL10A1 COL19A1 COL26A1 COL4A4 COL4A5 COL4A6 COL6A5 COL9A2 COLEC11 COMMD8 COQ10A COQ3 CORIN CORO2B COTL1 COX5A COX7B COX8A COXFA4 CPA1 CPAMD8 CPN2 CPNE4 CPNE6 CPVL CR1 CR2 CRABP1 CRABP2 CRACD CRAT CRB2 CRHBP CRIPTO CRYAA CRYBB3 CRYL1 CRYM CSDC2 CSMD1 CSMD3 CST5 CST6 CTH CTNNA2 CTNNAL1 CTNNBIP1 CTNND2 CTSA CTSH CTSV CTXN1 CTXN3 CTXND1 CUBN CWH43 CXorf58 CYCS CYFIP2 CYP11A1 CYP17A1 CYP1A1 CYP1B1 CYP24A1 CYP26B1 CYP27B1 CYP27C1 CYP2B6 CYP39A1 CYP3A4 CYP3A7 CYP4A11 CYP4A22 CYP4F12 CYP4F2 CYP4F3 CYP4Z1 CYP8B1 CYS1 CYSTM1 DACH2 DAO DAPL1 DBH DBI DBT DCAF11 DCAF12L2 DCDC2 DCN DCXR DDC DDN DDX25 DECR1 DEFB1 DEGS2 DEPDC1B DEPDC4 DEPTOR DGAT2 DGKB DHDH DHRS4 DHRS4L2 DIO1 DIO2 DIRAS1 DIRAS3 DLD DLG2 DLGAP1 DLGAP2 DLGAP3 DLK1 DLST DLX3 DMGDH DMRT2 DMRTC1B DNAAF8 DNAH9 DNAI3 DNAJC11 DNAJC12 DNAJC16 DNAJC28 DNAJC6 DNASE1 DNASE1L3 DNER DNMT3L DOK7 DPEP1 DPP10 DPP6 DPT DPYS DRC1 DRC10 DRC7 DRD2 DTX1 DUOXA1 DUSP15 DUSP26 DUSP9 DYDC2 DYNLRB2 DYNLT2B EAF2 EBP ECHDC1 ECHDC3 ECHS1 ECI2 ECRG4 EDAR EDARADD EDN3 EEIG1 EFHD1 EGF EGFL6 EHF EHHADH EIF1B ELF5 ELMOD1 ELOVL3 ELOVL4 ELP6 EMX1 ENAM ENDOG ENOX1 ENPP1 ENPP6 ENPP7 ENTPD3 ENTPD5 ENTPD8 EPB41L3 EPB41L4B EPB41L5 EPCAM EPCIP EPHA1 EPHX2 EPM2A EPN3 EPS8L1 EPX ERBB2 ERBB4 ERICH4 ERMP1 ERP27 ERVFRD-1 ERVMER34-1 ESPN ESR1 ESR2 ESRP1 ESRP2 ESRRB ESRRG ESYT3 ETFA ETNK2 ETNPPL ETV4 EXOSC7 EXTL1 EYA2 EYA4 F11 F3 F7 FA2H FABP1 FABP2 FADS6 FAIM2 FAM124A FAM151A FAM167A FAM169A FAM171A1 FAM181B FAM184A FAM194C FAM217A FAM222A FAM240C FAM3B FAM81A FAM89A FASTKD5 FAXC FBLN1 FBLN5 FBN3 FBP1 FBXL22 FBXO2 FBXO21 FBXO40 FBXW10 FBXW12 FCAMR FCER1A FDFT1 FDX1 FECH FER1L6 FERMT1 FETUB FGF1 FGF10 FGF7 FGF9 FGFR3 FGL1 FH FHIT FLRT1 FLRT2 FLRT3 FLT3 FMN2 FMO1 FMO4 FMO5 FN3K FNDC10 FNDC11 FNDC5 FOLR1 FOLR3 FOXA3 FOXC1 FOXE1 FOXE3 FOXI1 FOXI2 FOXJ1 FOXN1 FOXN4 FOXRED2 FREM1 FREM2 FREY1 FRK FRMD1 FRMD5 FST FSTL4 FSTL5 FTCD FTCDNL1 FTL FUOM FUT3 FUT5 FUT6 FXYD3 FXYD4 FXYD6-FXYD2 FYB2 G0S2 G6PC1 GABARAPL1 GABRA2 GABRA4 GABRB2 GABRG3 GABRP GAD1 GADD45A GADL1 GAL GAL3ST3 GALK1 GALM GALNT16 GALNT3 GALNTL6 GARIN5A GAS1 GAS2 GATA3 GATA5 GATD3 GATM GCAT GCDH GCGR GCH1 GCHFR GCM1 GCNT4 GCOM1 GCSH GDA GDF7 GDNF GFM1 GFRA3 GGACT GGH GGT6 GHITM GHRHR GIPC2 GJA3 GJB1 GJC3 GK GLB1 GLB1L2 GLDC GLOD5 GLRB GLRX5 GLS GLTPD2 GLYAT GLYATL1 GLYCTK GMDS GMNC GMPR GNA14 GNB5 GNG7 GNG8 GNMT GNRH2 GOLGA4 GOT1 GOT2 GP2 GPAT3 GPC3 GPC4 GPC5 GPD1 GPD1L GPHA2 GPHN GPHRA GPHRB GPM6B GPR155 GPR156 GPR160 GPR27 GPR62 GPRC5A GPT2 GPX3 GRAMD1B GRAMD1C GRB14 GREB1 GREM2 GRHL1 GRHL2 GRHPR GRIA3 GRID2 GRIK2 GRIK5 GRIP2 GRM1 GRTP1 GSG1L GSTA1 GSTM3 GSTM5 GSTO2 GSTZ1 GULP1 GYG2 GYPA HABP4 HACD3 HACL1 HADH HAGH HAND2 HAO1 HAO2 HAP1 HBE1 HCAR1 HCN2 HDAC11 HDHD3 HECW1 HEPACAM2 HFM1 HGD HIBADH HIBCH HIGD1A HINT2 HJV HMGB3 HMGCL HMGCS2 HMGN5 HNF4A HOGA1 HOMER1 HOMER2 HOXA11 HOXB5 HOXB6 HOXB8 HOXB9 HOXD1 HOXD4 HOXD8 HPCAL4 HPD HPDL HPGD HPR HPSE2 HRG HS3ST3A1 HS3ST3B1 HS6ST1 HS6ST2 HSD11B1 HSD11B2 HSD17B10 HSD17B12 HSD17B6 HSP90AA1 HSPA2 HSPA8 HSPB3 HSPB7 HSPH1 HTR2B HYAL1 HYKK ICMT IDH1 IDH2 IDI1 IDNK IDO2 IGDCC3 IGF2BP2 IGFALS IGFBP2 IGSF10 IGSF11 IGSF22 IGSF23 IGSF5 IGSF9 IL11 IL13RA2 IL17D IL17RB IL20RA IL33R ILDR1 INPP5J INSC INSRR INSYN1 INSYN2A IPO13 IQANK1 IQGAP2 IRF2BPL IRF6 IRX1 IRX2 ISCU ISX ITGB6 ITIH2 ITLN1 ITLN2 IVD IYD JHY JMY JPH4 KBTBD12 KCNA1 KCNAB2 KCNE1 KCNE2 KCNE5 KCNH3 KCNH6 KCNIP1 KCNJ1 KCNJ10 KCNJ11 KCNJ12 KCNJ13 KCNJ15 KCNJ16 KCNJ6 KCNK10 KCNK13 KCNK5 KCNMB2 KCNN2 KCNQ1 KCTD1 KCTD6 KCTD8 KDF1 KHDRBS2 KIAA1191 KIAA1210 KIAA1549L KIAA1755 KIF13B KIF1A KIF1C KIF6 KIF9 KIRREL2 KIT KL KLC3 KLF15 KLHDC7A KLHDC9 KLHL13 KLHL14 KLHL3 KLHL33 KLK1 KLK10 KLK6 KLK7 KLRG2 KMO KNG1 KNL1 KRABD1 KRT16 KRT17 KRT222 KRT23 KRT24 KRT5 KRT7 KRT85 KRTAP2-3 KRTAP5-8 KSR2 KY KYNU L1CAM L2HGDH LAD1 LAMA2 LAMB4 LAMP1 LAMTOR5 LARGE2 LARS2 LCN12 LCN2 LCNL1 LDHB LDHC LDHD LDLR LEAP2 LETM1 LGI2 LGMN LGSN LHFPL3 LHPP LIMS3 LIMS4 LIN52 LINC02798 LINGO2 LIPH LLGL2 LMO3 LMX1B LOC124903372 LONRF2 LPA LRFN2 LRFN5 LRP1B LRRC19 LRRC2 LRRC38 LRRC4 LRRC43 LRRIQ3 LRRN1 LRRN2 LRRTM1 LSAMP LSM3 LSMEM2 LTF LTK LUM LURAP1 LY6K LYPD1 LYPD6 LYPD6B LYPLAL1 LZTS3 MAB21L4 MACROD1 MACROH2A2 MAGI2 MAGI3 MAIP1 MAJIN MAL MAL2 MALRD1 MAMDC2 MAN1A1 MAN1C1 MANSC4 MAOA MAP3K15 MAP3K9 MAP6 MAP9 MAPDA MAPK10 MAPK4 MAPKAP1 MARCHF10 MARVELD2 MARVELD3 MBOAT2 MCAT MCCC1 MCCC2 MCCD1 MCF2 MCOLN3 MCUR1 MDH1 MDH1B MECOM MEIG1 MEIOB MEIOC MELTF MEST METRNL MFAP3L MFHAS1 MFSD6L MICU2 MIOX MIPEP MISP MISP3 MKRN2OS MLF1 MLNR MME MMP27 MMP7 MMUT MOB1B MOGAT2 MORN2 MORN4 MORN5 MOXD1 MPC1 MPP2 MPP7 MPPED2 MRAP2 MRGPRF MRLN MRO MROH2B MROH8 MRPL19 MRPL34 MRPS6 MS4A1 MS4A10 MSRA MSRB1 MT1E MT1F MT1G MT1H MT1M MT1X MTARC2 MTCH2 MTNR1A MTTP MTURN MUC13 MUC15 MUC19 MUC6 MYBPH MYCN MYH10 MYH14 MYL11 MYL3 MYLK3 MYLK4 MYMK MYO16 MYO3B MYO6 MYO7B MYOM2 MYOM3 MYORG MYOZ1 MYOZ2 NAALADL2 NAGLU NAGS NAP1L2 NAP1L3 NAPSA NAT1 NAT2 NAT8 NCCRP1 NCMAP NCOA7 NCS1 NDST3 NDUFA6 NDUFAF1 NDUFAF4 NDUFB3 NDUFB9 NDUFC2 NDUFS1 NDUFS2 NDUFV1 NECAB2 NECTIN4 NEDD8-MDP1 NEFH NELL1 NEURL1 NEXMIF NHERF4 NHLRC4 NHSL3 NICN1 NINL NIPAL1 NIPSNAP1 NKAIN2 NKD1 NKIRAS1 NLRP2 NME5 NMRK2 NNT NOS1 NOS1AP NOX4 NPAP1 NPC1L1 NPHS1 NPHS2 NPL NPM2 NPNT NPTX1 NPY5R NQO2 NR0B2 NR1I3 NR3C2 NR4A3 NRK NRL NRSN1 NRXN1 NSG1 NTN1 NTNG1 NTRK1 NUAK2 NUDT10 NUDT11 NUDT4 NUDT6 NUDT9 NUGGC NUPR2 OAT OCLN OGDHL OGG1 OGN OLAH OLFM4 OMA1 OMD OSBPL6 OTOGL OVCH2 OVOL1 OVOL2 OXCT1 OXGR1 OXNAD1 PACC1 PACRG PADI2 PAFAH2 PAGE4 PAH PALM PALM3 PALS1 PANK1 PANX2 PAPPA PAPPA2 PAQR5 PAQR7 PARD3B PARD6A PARG PARM1 PBLD PBX1 PC PCBD1 PCCA PCCB PCDH15 PCDH9 PCDHB1 PCK1 PCK2 PCP4 PCSK1N PCSK2 PCYT1B PCYT2 PDE1A PDF PDGFRA PDHA1 PDHB PDILT PDK2 PDP2 PDSS2 PDXK PDZK1 PDZK1IP1 PDZRN4 PEBP1 PEBP4 PEG3 PELI2 PEPD PEX11G PEX39 PEX7 PFKFB2 PFKM PFN2 PGD PGPEP1 PGPEP1L PGR PHACTR3 PHB1 PHF21B PHGDH PHYH PHYHD1 PHYHIP PI16 PIGR PIK3C2G PINLYP PIP4K2C PIP5K1B PIP5KL1 PIPOX PITPNM3 PIWIL1 PKHD1L1 PKLR PKNOX2 PKP3 PLA2G12B PLA2G4A PLA2G4F PLA2R1 PLAAT2 PLAAT5 PLAG1 PLAT PLAU PLCE1 PLCG2 PLCL1 PLCXD2 PLCXD3 PLCZ1 PLD5 PLEKHB1 PLEKHB2 PLEKHD1 PLEKHG4B PLEKHG7 PLEKHJ1 PLEKHS1 PLG PLGRKT PLIN5 PLLP PLP1 PLPP4 PLPPR1 PLPPR4 PLXNA4 PM20D1 PMP2 PNMA8A PNMT PNP PNPLA1 PNPLA3 PNPLA4 PNPO PODXL2 POLD3 POLDIP2 POMGNT2 PON1 PON3 POPDC3 POU2AF2 POU2F3 PPA2 PPARGC1A PPIF PPM1E PPM1H PPM1J PPM1K PPP1R16B PPP1R1A PPP1R1B PPP1R1C PPP1R36 PPP1R42 PPP2R2B PPP4R4 PRADC1 PRAP1 PRDM16 PRDX1 PRDX3 PRKAR2B PRKCA PRKCQ PRKCZ PRLR PRMT6 PRMT8 PRNP PROB1 PROC PRODH2 PROM2 PROX1 PROZ PRPH2 PRR13 PRR15 PRR15L PRR5 PRRG2 PRSS22 PRSS35 PRSS55 PRSS8 PRTG PSAT1 PSCA PSG5 PSTK PTGDS PTGER1 PTGES PTGFR PTGR1 PTGS2 PTH1R PTPN13 PTPN3 PTPRD PTPRO PTPRQ PTPRT PTPRZ1 PTX3 PVALB PXK PXMP2 PYGO1 PYY QDPR QPRT R3HDML RAB11FIP3 RAB11FIP4 RAB15 RAB25 RAB29 RAB3B RAET1E RAG2 RALGPS1 RALYL RANBP3L RAP1GAP RARRES1 RASGRF1 RASL11B RASSF10 RASSF8 RBFOX1 RBM11 RBM38 RBP2 RBP5 RDH10 RDH12 RDH8 REEP1 REEP6 RENBP RERGL RET RGN RGPD4 RGS9BP RHBDL3 RHBG RHCG RHOBTB3 RIDA RIIAD1 RIMBP2 RIOX2 RIPPLY1 RNASE13 RND2 RNF150 RNF152 RNF183 RNF212B RNF43 ROBO2 ROPN1B RORB ROS1 RPRM RPS6KA6 RSPO1 RSPO3 RTL4 RTL9 RTP3 S100A14 S100A2 S100A5 SACK1B SACK1D SACK1F SAMD12 SAMD13 SARDH SAT2 SAXO5 SBK1 SC5D SCAMP5 SCARA5 SCD5 SCEL SCIN SCN2A SCN2B SCN7A SCNN1A SCO1 SCOC SCPEP1 SCRN2 SCUBE1 SCUBE3 SDC1 SDHAF3 SDHB SDHC SDHD SDR42E1 SDSL SEC14L5 SEL1L2 SELE SELENBP1 SEMA3B SEMA3G SEMA6D SEPHS2 SERAC1 SERPINA4 SERPINA5 SERPINB7 SERPINC1 SERPINI2 SERTM1 SERTM2 SESN2 SETMAR SFRP1 SFTA2 SFTPB SFXN2 SFXN5 SGCD SGK2 SGPP1 SH2D6 SH3BGR SH3GL2 SH3GL3 SH3YL1 SHBG SHCBP1 SHD SHISA2 SHISA3 SHISA4 SHISA6 SHMT1 SHOC1 SHROOM3 SIAH3 SIGIRR SIGLEC11 SIM1 SIM2 SIRT4 SIX4 SKIDA1 SLC12A1 SLC12A3 SLC13A1 SLC13A2 SLC13A3 SLC13A5 SLC14A1 SLC14A2 SLC15A1 SLC15A2 SLC16A10 SLC16A11 SLC16A5 SLC16A7 SLC16A9 SLC17A1 SLC19A2 SLC22A1 SLC22A10 SLC22A12 SLC22A13 SLC22A15 SLC22A3 SLC22A6 SLC22A7 SLC22A8 SLC22A9 SLC23A1 SLC24A2 SLC25A10 SLC25A20 SLC25A25 SLC25A3 SLC25A33 SLC25A35 SLC25A38 SLC25A39 SLC25A4 SLC25A42 SLC25A47 SLC25A48 SLC25A5 SLC26A1 SLC26A3 SLC26A4 SLC26A6 SLC26A7 SLC26A9 SLC27A2 SLC27A4 SLC27A5 SLC28A2 SLC29A2 SLC2A12 SLC2A9 SLC30A2 SLC30A8 SLC30A9 SLC31A1 SLC33A2 SLC34A1 SLC34A3 SLC36A2 SLC38A3 SLC38A4 SLC39A4 SLC39A5 SLC3A2 SLC44A4 SLC47A2 SLC48A1 SLC4A1 SLC4A11 SLC4A4 SLC4A8 SLC4A9 SLC51B SLC52A3 SLC5A11 SLC5A12 SLC5A2 SLC5A7 SLC60A1 SLC6A15 SLC6A17 SLC6A19 SLC6A2 SLC7A13 SLC7A7 SLC7A8 SLC7A9 SLC9A2 SLC9A3 SLC9A4 SLCO1A2 SLIT2 SMIM1 SMIM10L2B SMIM19 SMIM20 SMIM24 SMIM34 SMIM5 SMLR1 SMOC1 SMPD1 SMPDL3B SMTNL2 SNAP91 SOAT2 SOD1 SOHLH2 SORCS1 SORD SORT1 SOST SOSTDC1 SOWAHA SPACA1 SPACA9 SPAG5 SPAG6 SPANXB1 SPATA17 SPATA31C2 SPATA4 SPCS1 SPHK2 SPINK1 SPMIP5 SPMIP6 SPOCK3 SPSB4 SPTB SPTBN2 SPTSSB SPX SRGAP3 SSC4D SSTR5 SSUH2 ST14 ST18 ST3GAL1 ST3GAL4 ST3GAL6 ST6GAL1 ST6GALNAC2 ST6GALNAC5 ST8SIA2 ST8SIA5 STAP1 STARD10 STIMATE STK32A STK33 STMN4 STOX1 STPG2 STRA6 STRADB STRBP STRIP2 STRIT1 STX18 SUCLA2 SUCLG1 SUCLG2 SUCNR1 SUGCT SULT1A2 SUMF1 SUOX SUSD1 SUSD2 SUSD3 SUSD4 SV2B SVEP1 SVOPL SYCE1 SYN2 SYNE4 SYNGR3 SYP SYPL2 SYT1 SYT10 SYT14 SYT4 SYT6 SYT7 SYTL5 TAC1 TACO1 TACR3 TACSTD2 TAF7L TAFA1 TAGLN3 TBC1D1 TBC1D13 TBC1D24 TBL1Y TBX3 TCAIM TCEAL2 TCEAL5 TCEAL7 TCF21 TCIM TCL1A TCP11 TDRD1 TDRD5 TDRD9 TEKTIP1 TENM2 TENM3 TENT5B TENT5C TESMIN TEX264 TEX51 TFAP2A TFAP2B TFAP2C TFB2M TFCP2L1 TFDP2 TG TGFBR3 TGFBR3L TGIF2-RAB5IF THRB THRSP THSD4 THSD7A TINAG TINCR TJP3 TKFC TLCD1 TLCD4 TLN2 TM7SF2 TMC1 TMC4 TMED6 TMEM106A TMEM116 TMEM125 TMEM132E TMEM150B TMEM158 TMEM164 TMEM174 TMEM177 TMEM178A TMEM192 TMEM207 TMEM213 TMEM25 TMEM38A TMEM45B TMEM52 TMEM52B TMEM53 TMEM59L TMEM61 TMEM63C TMEM72 TMEM74 TMEM82 TMEM86A TMIE TMIGD1 TMPRSS15 TMPRSS2 TMPRSS4 TMT1A TNFSF15 TNMD TNNC1 TNNI1 TNNI3K TNNT2 TNS4 TOX TOX3 TP63 TPD52L1 TPMT TPPP2 TPRG1L TRDN TREH TRIM2 TRIM50 TRIM6 TRIM61 TRIM63 TRIM71 TRNP1 TRPC5OS TRPC7 TRPM5 TRPM6 TRPV5 TRPV6 TSACC TSGA10 TSKU TSPAN1 TSPAN2 TSPAN33 TSPAN6 TSPAN8 TSPEAR TSPO2 TSPYL1 TSPYL5 TST TTC29 TTC36 TTC38 TTPA TTR TUBA4B TUBAL3 TUBB2A TUBB2B TUBB8B TUSC2 TYRO3 TYRP1 UBB UBE2QL1 UBE2U UCHL1 UCN3 UGT1A8 UGT1A9 UGT2B10 UGT2B28 UGT2B7 UGT3A1 UGT3A2 UGT8 ULK4 UMOD UMODL1 UNC13C UNC5D UPB1 UPK1B UPP2 UQCC5 UQCRC1 UQCRFS1 UQCRH USP2 USP44 USP46 UST UTP4 UXS1 VANGL2 VAT1L VAV3 VDR VGLL1 VGLL3 VIT VSIG8 VSNL1 VTCN1 VWA2 VWA3B VWA5B1 VWA7 VWA8 WASF3 WDR49 WDR72 WEE2 WFDC2 WFIKKN2 WIF1 WLS WNK1 WNK3 WNK4 WNT10A WNT16 WNT2 WNT4 WNT5A WNT7A WNT7B WNT8B WNT9B WSCD2 WT1 XK XKR4 XPNPEP2 XYLB ZDHHC2 ZGPAT ZMYND12 ZNF165 ZNF425 ZNF492 ZNF503 ZNF541 ZNF556 ZNF582 ZNF593OS ZNF676 ZNF726 ZNF804B ZNF853 ZNF98 ZNF99 ZYG11A
